Paper: PMC12077033
Source: Rummagene, which extracts columns of genes from supplementary tables. Genes are given as human symbols even where the study used another organism, and not in the table's order.

Column: 12915_2025_Article_2213.nxml-Table_2-Genes_identified
Genes (7): ATP6V1H, CACNA1C, EPRS1, GALNTL6, SLAMF6, SPAST, XKR4

Column: 12915_2025_2213_MOESM2_ESM.xlsx-Table_S1-Unnamed_9
Genes (1024): AARD, AARS1, AASS, AATF, ABAT, ABCA10, ABCA4, ABCA6, ABCA9, ABCB11, ABCF1, ABHD17A, ABLIM1, ACADS, ACBD3, ACOT13, ACSF3, ACSM1, ACSM2B, ADA2, ADAM12, ADAM21, ADAMTS12, ADAMTS19, ADAMTS2, ADAMTS4, ADCY3, ADCY7, ADGRA1, ADGRB1, ADGRB3, ADGRD2, ADGRE3, ADGRE5, ADGRG6, ADGRL2, ADGRL3, ADH5, ADIPOR2, ADORA1, ADRA1A, AGBL1, AGO4, AHCY, AK9, AKAP12, AKR1B1, AKR1B10, AKR7A2, ALOX5AP, ANK1, ANK3, ANKMY1, ANKRD13D, ANKRD28, ANKRD34C, ANKRD40, ANKRD40CL, ANKS1A, ANKS6, ANTXR2, AP1S3, AP2S1, APBA3, APLF, AQP10, AQP12B, AQP2, ARHGAP26, ARHGAP35, ARHGAP39, ARHGEF3, ARL1, ARMH1, ARNT2, ART3, ASAH1, ASB2, ASIC1, ASIC2, ASIC5, ASIP, ASXL2, ATAD1, ATCAY, ATF3, ATF6B, ATG5, ATP10B, ATP2B2, ATP6V1E2, ATP6V1H, ATP8A1, ATXN7L1, B3GNT3, BACH1, BAIAP2L2, BARD1, BAZ2A, BBC3, BCL11B, BCL2L13, BEND4, BHLHE40, BICDL1, BLCAP, BMAL1, BPNT2, BRPF3, BTD, CA10, CACNA1C, CACNA1E, CACNA2D4, CACTIN, CALD1, CAMK4, CAMKMT, CAPN10, CAPS2, CAPZA1, CASP7, CBFA2T2, CBFB, CBLN2, CBLN4, CCDC136, CCDC178, CCDC192, CCDC25, CCDC6, CCDC85C, CCDC9, CCDC91, CCSAP, CD244, CD38, CD48, CD84, CDCA7L, CDH10, CDH13, CDH18, CDH2, CDH26, CDH7, CDH8, CDK5RAP1, CDKL1, CDKN1A, CDR2, CECR2, CELSR1, CEMIP, CENPC, CERS6, CFAP161, CFAP299, CFAP46, CFAP53, CFAP57, CHKA, CHMP4B, CHRNA7, CHURC1, CILK1, CIMAP1B, CIMIP4, CKAP4, CLCF1, CLSPN, CLU, CNBD2, CNEP1R1, CNTN3, CNTN4, CNTNAP2, CNTNAP5, COL19A1, COL25A1, COL4A3, COL6A3, COL6A5, COL8A2, COMMD7, CPLANE1, CPLX1, CPNE7, CPO, CPSF1, CPT1A, CRB1, CRIPTO, CRTAM, CRTAP, CRYBG1, CSF2RB, CSMD2, CSN2, CSNK1E, CSNK1G2, CTIF, CTNNA2, CTNNBL1, CTNND2, CTTNBP2NL, CTXND1, CUBN, CWH43, CXCR1, CXCR2, CXXC1, CYB5R4, CYFIP1, CYP46A1, CYP7A1, CYS1, CYYR1, DAZL, DCAF12, DCAF15, DCHS2, DCP1B, DDX19A, DENND5B, DGKQ, DHRS7C, DHRS9, DHX16, DICER1, DIPK1A, DKK1, DLG2, DMBT1, DNAI1, DNAJC27, DNAJC5B, DNAL4, DOHH, DOP1A, DPP6, DPYS, DPYSL2, DRC10, DRC4, DRGX, DSCAM, DSG1, DST, DTL, DTNA, DTNB, DTX1, DUSP28, DUSP4, DUT, DYM, DYNC2H1, DYNLT2B, E2F1, EBAG9, EBF1, EBF3, EDN3, EEA1, EEF2K, EEFSEC, EFCAB7, EFCAB8, EFR3B, EGF, EGLN1, EIF3H, EIF3L, ELAC1, ELOVL5, ELOVL6, EMB, EMC1, EML1, ENO4, ENPP1, EPB41L1, EPCAM, EPPK1, EPRS1, ERAP2, ERI1, ERMN, ESR1, ESR2, ESRRB, ESRRG, EVA1A, EYA2, F13A1, FAAH, FAF1, FAH, FAM13C, FAM163A, FAM174B, FAM180A, FAM221A, FAM222A, FAM234B, FAM240A, FAM78B, FAR2, FARP2, FARS2, FAT1, FBN1, FBN2, FBXO16, FBXO33, FBXO9, FGFR1, FGFR3, FGFRL1, FHIP2A, FHL2, FIG4, FIGN, FIGNL1, FILIP1, FLNC, FLOT1, FLT1, FOXP4, FRMD3, FSTL5, FZR1, GAB1, GAK, GALNT17, GALNT5, GALNTL6, GBP4, GDPD4, GGTA1, GIMAP5, GINS4, GIPC1, GIPC3, GLIPR1, GLIPR1L1, GNAS, GNPAT, GNS, GPA33, GPAT4, GPBP1, GPBP1L1, GPR139, GPR35, GPR45, GPR83, GPRC5A, GPRC5D, GPT2, GRIA4, GRID1, GRID2, GRIK1, GRIK2, GRIP1, GRM4, GRM7, GRM8, GSG1, GSS, GULP1, HCN1, HDAC9, HDLBP, HEATR3, HEBP1, HECW1, HELB, HEYL, HHAT, HHIPL1, HIBCH, HMG20B, HMGA2, HNF1A, HPCAL1, HS3ST2, IARS2, IBTK, IDUA, IGDCC3, IGF1R, IKZF2, IL15, IL17RA, IL20RB, IL2RA, ILDR2, INTS7, IPO8, IQGAP2, IRAK1BP1, IRAK3, ISL1, ITGAL, ITPR1, ITPR2, IZUMO1R, JAK2, JMJD1C, JOSD1, JPH2, KALRN, KAT6A, KATNAL1, KAZN, KBTBD6, KBTBD7, KCNC2, KCND2, KCNF1, KCNH1, KCNK2, KCNK9, KCNMA1, KCNU1, KCNV1, KCP, KDM2A, KDM4A, KDR, KIAA0319, KIAA2013, KIDINS220, KIF1A, KIF3C, KIR2DS1, KIR3DS1, KIT, KITLG, KLF12, KLF16, KLHDC7B, KLHL1, KLHL27, KLHL28, KMT5B, KNDC1, KRT18, KRT20, KRT23, KRT3, KRT39, KRT4, KRT40, KRT78, KRT79, KRT8, KRTAP3-1, KRTAP3-3, KRTAP4-7, KSR2, LBH, LBP, LCOR, LCT, LEMD3, LETM1, LGR5, LHFPL7, LHX2, LINGO2, LIPG, LIX1, LMNA, LMO1, LMX1A, LNPEP, LNX1, LNX2, LONRF1, LPGAT1, LRP1B, LRPPRC, LRRC8D, LRRFIP1, LRRIQ1, LRRK2, LTO1, LURAP1L, LY86, LYN, LYPD6B, LYPD8, MACROD2, MAFF, MAGI3, MAN1A1, MANBA, MANBAL, MAP10, MAP2K6, MAP3K14, MAP3K19, MAP3K7CL, MAP4K5, MAPK11, MAPK12, MARK1, MAST2, MATK, MBD1, MBD2, MBL2, MBOAT2, MBP, MCUB, MCUR1, MDFIC2, MDH1B, MECOM, MED13L, METTL9, MFF, MFHAS1, MFSD12, MGAT5, MGLL, MIA2, MICAL3, MICALL1, MINAR1, MITF, MLC1, MLEC, MME, MMP20, MMP24, MNS1, MOS, MPDZ, MPL, MPP7, MRGPRF, MROH1, MRPL42, MSRB3, MTARC1, MTHFD1, MTHFS, MTUS1, MTUS2, MYCL, MYCT1, MYH8, MYO10, NAA25, NAALADL2, NAV3, NBN, NCALD, NCKAP5, NCOA1, NDST3, NECAB3, NECTIN4, NEDD4, NEK2, NEK4, NEK6, NELFA, NELL1, NELL2, NENF, NETO1, NFIA, NFIC, NFKB1, NFU1, NGFR, NIPA1, NIPAL3, NISCH, NKAIN2, NKX6-2, NLRC4, NOL4, NOL4L, NOS1AP, NPFFR2, NPL, NPSR1, NPTXR, NPY1R, NPY5R, NR1D2, NR3C1, NR5A1, NRBF2, NRG3, NRXN1, NRXN3, NSD2, NSMAF, NT5C1A, NTRK2, NUDT4, NUP205, NUP54, NUP58, NXN, NXPH1, OASL, ODC1, OLFM3, OPCML, OPRK1, OR52E4, OR52N5, OR56A3, OR56B4, OR5D14, OR7G1, OR7G2, OSBPL11, OSBPL1A, OSBPL6, OSCP1, OSGIN2, OSTC, OTOA, P2RY6, PACC1, PACRG, PALM3, PANX2, PAPPA, PAPSS2, PARD3B, PARP10, PAWR, PAX3, PBX1, PC, PCCB, PCDH15, PCDH9, PCLO, PCNX1, PCNX2, PCP4L1, PDE11A, PDE5A, PDGFRL, PDK1, PDSS2, PDYN, PDZRN3, PEG3, PENK, PEX26, PFKFB3, PHF20, PHKB, PHYHIPL, PICK1, PIGU, PIK3AP1, PIK3C2A, PIK3R3, PINX1, PIP5K1B, PIP5K1C, PLA2G12A, PLA2G6, PLBD2, PLCL2, PLD1, PLEC, PLEKHG4, PLEKHO1, PLOD1, PLVAP, PLXNA2, PLXNB2, POC1A, POGLUT3, POLD4, POLN, POLR2F, POLR3B, POLR3E, PPARA, PPFIA4, PPM1B, PPP1R10, PPP1R12A, PPP1R18, PPP1R3B, PPP2R3A, PPP2R5C, PPP2R5E, PPP5C, PPP6R2, PPT2, PRDX1, PRELID2, PRELID3B, PRIM2, PRIMA1, PRKG1, PRKN, PROKR1, PRPF8, PRR3, PRRC2A, PRRT1, PSD3, PTGES3, PTHLH, PTPRF, PUM3, PXMP4, PXN, PXYLP1, PYGL, QKI, QRFPR, QTMAN, R3HDM1, RAB17, RAB25, RAB3GAP1, RAB3GAP2, RAB4A, RABL2B, RAD21, RAD51B, RAD9A, RALY, RANBP9, RAPGEF2, RASEF, RASSF3, RBFOX1, RBFOX3, RBM19, RBMS2, RCAN3, RCL1, RCSD1, RD3, REEP3, RFX1, RFX7, RGCC, RGL1, RGS6, RGS7, RHBDL3, RHOD, RHOQ, RHOT1, RIC3, RIMS2, RNF135, RNF212, ROBO1, ROBO2, ROR2, RP1, RPL17, RPL34, RPL5, RPLP0, RRM2, RTN4IP1, RTP5, RUBCN, RUFY4, RUNX1, RUVBL1, RXYLT1, S100Z, SAE1, SAMHD1, SASH1, SAV1, SBF1, SCARA3, SCARB2, SCG5, SDCBP, SDR16C5, SDR42E2, SDS, SEC23A, SEC24B, SEC24D, SELENOO, SEMA3A, SEPTIN3, SERPINE2, SFXN5, SGSM1, SH2D1B, SH3BP5, SH3GL3, SHANK2, SHANK3, SHISA9, SHROOM3, SIGLEC15, SINHCAF, SIPA1L1, SIX2, SIX3, SKA1, SKOR1, SLAMF1, SLC12A2, SLC13A1, SLC13A4, SLC14A1, SLC16A8, SLC16A9, SLC24A4, SLC25A46, SLC28A3, SLC2A1, SLC2A13, SLC30A10, SLC30A8, SLC35F1, SLC35F3, SLC35G2, SLC36A2, SLC37A1, SLC39A4, SLC39A8, SLC4A10, SLC51A, SLC52A2, SLC52A3, SLC6A1, SLC6A11, SLC9A5, SLC9A9, SLC9B1, SLX9, SMAD4, SMAP1, SNAP91, SNTG1, SNX29, SNX4, SOBP, SOCS2, SORCS1, SORCS3, SOX13, SOX5, SOX7, SPAG16, SPAST, SPATC1, SPHKAP, SPOCK1, SPPL3, SPRTN, SPTB, SRD5A2, SRGAP1, SSH3, ST7L, STAB1, STAC, STAG1, STK33, STK38, STK40, STYK1, SULT1E1, SUN2, SV2B, SV2C, SYBU, SYNE1, SYT1, SYT12, SYT14, SZT2, TACR1, TBC1D10C, TBC1D22A, TBC1D30, TBC1D5, TBX10, TBX5, TBXA2R, TCERG1L, TCF12, TCF20, TCIRG1, TCP11, TCTN2, TDRD3, TECTA, TEX9, TFAP2C, TFAP2E, TFRC, TGFBR3, TGFBRAP1, THSD4, THSD7B, TIE1, TJP3, TLL2, TLR3, TM4SF20, TM7SF3, TMC5, TMED3, TMEFF1, TMEM119, TMEM132B, TMEM154, TMEM163, TMEM175, TMEM184B, TMEM200C, TMEM232, TMEM50A, TMEM92, TMTC1, TNIK, TNKS, TNPO1, TNPO3, TOX, TOX2, TPCN1, TPM3, TRABD, TRAK1, TRAPPC9, TRIM2, TRIM67, TRPC6, TRPV4, TSLP, TSNARE1, TSPAN19, TST, TTC23L, TTLL11, TTLL5, TUB, TUBA8, TXK, TYRP1, UACA, UBAP1, UBASH3B, UBE2N, UBL3, UBQLN4, UBXN2B, UBXN7, UNC13C, UQCC1, USH2A, USP31, USP43, UTP20, UTP23, VAV2, VAV3, VPS45, VSTM2L, VWA3A, WAC, WAPL, WBP4, WDR36, WDR70, WNT11, WNT5B, WNT7B, WT1, XIRP2, XKR4, XKR7, XRCC6, ZBTB41, ZBTB7C, ZC3H4, ZFAND6, ZFPM2, ZFR2, ZFYVE28, ZHX3, ZIM2, ZKSCAN5, ZMAT4, ZMYND8, ZNF184, ZNF276, ZNF280D, ZNF341, ZNF382, ZNF385D, ZNF394, ZNF407, ZNF423, ZNF469, ZNF529, ZNF629, ZNF804B, ZNF831, ZRANB3

Column: 12915_2025_2213_MOESM2_ESM.xlsx-Table_S2-Unnamed_9
Genes (71): ABCA6, ABCA9, ACSBG2, ACSS2, ADA2, ADCY3, AKR1B10, ALG12, APRT, ATP6V1H, BAZ2A, BID, CABP4, CACNA1C, CAPN10, CELSR1, CEP250, CORO1B, CPA6, CRELD2, CYBC1, DNHD1, DPEP1, DRC10, DST, DTL, E2F6, EIF3H, ENPP1, EPB41L1, EPPK1, FNIP2, GCN1, GNAS, GSS, HDHD5, IGLL1, IL17REL, ITCH, JMJD1C, KIF3C, KLHDC7B, LCT, LPGAT1, LRRC27, MAP1LC3A, MAP3K19, MTHFS, NACA, NFU1, PACC1, PALM3, PHF20, PIGU, PIM3, PLA2G6, R3HDM1, RAD9A, RBMS2, SBF1, SDR16C5, SIRT4, SLC30A8, SLC39A4, SLC4A10, SPTB, SYNE1, TTLL8, TUBGCP6, ZBED4, ZNF831

Column: 12915_2025_2213_MOESM2_ESM.xlsx-Table_S3-Unnamed_9
Genes (40): ABCA13, ACBD4, ARL5C, ASIC1, BIRC7, CAPN12, CCDC85A, DBF4B, DHRS7C, FNDC11, FRMPD2, GLP2R, GSG1L2, HAUS5, HERPUD1, KIRREL2, KRT39, KRTAP3-3, KRTAP9-1, LIMA1, LIME1, MPDZ, MRPL19, NCCRP1, PDZD7, PLD2, RASSF3, RCVRN, RGS19, RUFY4, SELPLG, SLC2A4RG, SLC2A6, SLC4A1, SPAG7, TM4SF5, UCKL1, USP24, YEATS2, ZMYND15
